Source: Rummagene, which extracts columns of genes from supplementary tables. Genes are given as human symbols even where the study used another organism, and not in the table's order.

Genes (5): COL7A1 ITGB4 KRT5 LAMC2 PLEC
Column: DataSheet1.docx-0-Gene
Caption: Click here for additional data file

Genes (24): ATP2C1 CDSN COL17A1 COL7A1 CSTA DSG1 DSG2 DSG4 DSP DST EXPH5 FERMT1 GRIP1 ITGA3 ITGA6 ITGB4 KLHL24 KRT1 KRT14 KRT5 LAMA3 LAMB3 PKP1 TGM5
Column: DataSheet1.docx-1-Gene
Caption: Click here for additional data file

Genes (13): COL17A1 COL7A1 DST EXPH5 FERMT1 ITGB4 KLHL24 KRT14 KRT5 LAMA3 LAMC2 PKP1 PLEC
Column: DataSheet1.docx-2-Gene
Caption: Click here for additional data file

Paper: PMC9010945
